Source: Rummagene, which extracts columns of genes from supplementary tables. Genes are given as human symbols even where the study used another organism, and not in the table's order.

Genes (16): ARSA, ASAH1, ATP13A2, CLN5, CTSB, CTSD, CTSF, GALC, GLB1, IDUA, NPC1, NPC2, SCARB2, SMPD1, SQSTM1, TMEM106B
Column: v1.xml-Table_1-Disease_Family

Paper: PMC13024739
